Paper: PMC8901557
Gene lists read by software from the paper's tables and supplementary files (Rummagene). Names were converted to human gene symbols, whatever the organism studied; row order is not kept.

Column: v1.xml-Table_2-Immune_Genes
Genes (7): CASP8, CCR5, CTLA4, CXCL10, HLA-E, IRF3, PTX3
